Paper: PMC6073419
Source: Rummagene, which extracts columns of genes from supplementary tables. Genes are given as human symbols even where the study used another organism, and not in the table's order.

Column: nutrients-10-00807.nxml--Gene_Symbol
Caption: **Table 2**  Overview of the significant gene expression changes reported in peripheral blood isolated immune cells in response to different interventions with various diets, foods, or derived products containing bioactive compounds (p-value < 0.05)-ABCA1, SCARB1, PPARG, PPARA, PPARD, MED1, CD36, PTGS1PPARG, CPT1A, CPT1B, CRAT, SLC22A5PPARGLDLRCYBB, NCF1, CYBA, NFE2L2, SOD1, CAT, GSR, GSTP1, TXNXBP1, HSPA5, CALRID3IRS1NOS2LRRFIP1NQO1NFE2L2SOD1, CAT, GPX1, OGG1HMOX1
Genes (16): G6PD, PPIA, B2M, GUSB, RPL32, ALAS1, YWHAZ, HPRT1, UBC, ATP5PO, GAPDH, RPLP0, HMBS, RPL13A, ACTB, DUSP1

Column: nutrients-10-00807.nxml--Upregulated_genes
Genes (9): IRS1, NQO1, PPARG, LDLR, HMOX1, LRRFIP1, NFE2L2, ID3, NOS2
